Paper: PMC11458943
Source: Rummagene, which extracts columns of genes from supplementary tables. Genes are given as human symbols even where the study used another organism, and not in the table's order.

Column: main.nxml-Table_2-Gene
Genes (24): ADGRV1 ARHGAP27 C19orf33 CCNT2 CDH13 CRADD CXCR4 DDX60L EXOC3 FBXL18 HHAT LEKR1 MFSD1 PALLD PARPBP PTPRR SLC25A26 SLC2A9 TBC1D5 TIPARP TNIK TTC23 XRN1 YIF1B

Column: mmc1.docx-4-Gene
Genes (76): ACOXL ADGRV1 AKAP7 ANKS4B ARHGAP27 ATP2B4 ATR ATRNL1 BRWD1 C19orf33 CCNT2 CDH13 CEP350 CIDEB CNTNAP2 COL5A2 CRADD CRYM CXCR4 DARS1 DDX60L DOCK4 EDNRB EXOC3 FBXL18 HHAT HYCC1 IGF2BP2 IL19 ITPR1 KCNK6 KIAA0040 LEKR1 LGALS2 MCM6 MFF MFSD1 MLF1 NDUFA8 NIPSNAP3A OSBPL6 PALLD PARPBP PCSK9 PRKN PTPRK PTPRR R3HDM1 RAP1GAP2 RASAL2 RASGRP3 SCTR SHC4 SIGLEC8 SLC24A3 SLC25A26 SLC2A9 SLC30A10 SLC9A3 SLCO3A1 SLMAP SOS1 STIM1 TBC1D5 TIPARP TMEM163 TMEM41B TMTC1 TNIK TTC23 UBXN4 WWOX XRN1 YIF1B ZEB2 ZRANB3
